Source: Rummagene, which extracts columns of genes from supplementary tables. Genes are given as human symbols even where the study used another organism, and not in the table's order.

Genes (60): ADM, AGRP, CCL20, CCL3, CCL4, CD40, CD40LG, CHI3L1, CSF1, CSTB, CTSD, CTSL, CX3CL1, CXCL1, CXCL16, CXCL6, EGF, ESM1, FABP4, FAS, GAL, GDF15, HAVCR1, HGF, IL16, IL18, IL1RN, IL27, IL6, IL6R, ITGB1BP2, KITLG, KLK11, KLK6, MB, MMP10, MMP12, MMP3, MMP7, MPO, PAPPA, PECAM1, PLAUR, PTX3, REN, RETN, RNASE3, S100A12, SELE, SIRT2, SPON1, TEK, TF, TNFRSF11B, TNFRSF1A, TNFRSF1B, TNFSF10, TNFSF11, TNFSF14, VEGFD
Column: 12920_2024_1909_MOESM1_ESM.docx-0-Unnamed_0

Genes (8): ADM, MMP10, MMP7, OLR1, PTX3, TNFRSF11B, TNFRSF1B, VEGFA
Column: 12920_2024_1909_MOESM1_ESM.docx-3-gene

Genes (7): MMP10, MMP7, OLR1, PTX3, TNFRSF11B, TNFRSF1B, VEGFA
Column: 12920_2024_1909_MOESM1_ESM.docx-4-gene

Paper: PMC11110250
